Gene lists read by software from the paper's tables and supplementary files (Rummagene). Names were converted to human gene symbols, whatever the organism studied; row order is not kept.

Genes (21): ADORA1 P2RY8 P2RY2 P2RY1 P2RY6 P2RY12 P2RY11 ADORA2B P2RY4 P2RY14 P2RX2 P2RX1 P2RX6 P2RX3 ADORA2A P2RX7 ADORA3 P2RX4 P2RX5 P2RY13 P2RY10
Column: falgy-02-677677.nxml--Unnamed_0
Caption: in host defense. They are also implicated in inflammatory lung diseases, including asthma (see **Table 4**)  Summary of expression data from bioinformatics resources and evidence for the role(s) in asthma pathophysiology from the literature for each purinergic receptorADORA1ADORA2AADORA2BADORA3P2RX1P2RX2P2RX3P2RX4P2RX5P2RX6P2RX7P2RY1P2RY2P2RY4P2RY6P2RY8P2RY10P2RY11P2RY12P2RY13P2RY14

Genes (22): P2RX5 P2RX2 P2RY10 ADORA2B ADORA3 P2RX7 P2RX3 P2RY6 P2RY4 ADRB2 ADORA2A P2RX6 P2RY12 P2RY11 P2RX4 ADORA1 P2RX1 P2RY14 P2RY1 P2RY8 P2RY13 P2RY2
Column: Data_Sheet_1.DOCX-0-Unnamed_0; Data_Sheet_1.DOCX-1-Unnamed_0
Caption: individual purinergic receptors in each HASM and HBEC donor can be found in the **Supplementary Material**  Click here for additional data file

Paper: PMC8974712
